Paper: PMC6920180
Source: Rummagene, which extracts columns of genes from supplementary tables. Genes are given as human symbols even where the study used another organism, and not in the table's order.

Column: fonc-09-01205.nxml--CDK_isoform
Caption: CDKs have other functions beyond direct cell-cycle regulation (**Table 1**)  Functions of CDK isoformsCDK1CDK2CDK3CDK4CDK5CDK6CDK7CDK8CDK9CDK10CDK11CDK12CDK13
Genes (12): CDK1 CDK10 CDK12 CDK13 CDK2 CDK3 CDK4 CDK5 CDK6 CDK7 CDK8 CDK9
